Paper: PMC12897042
Gene lists read by software from the paper's tables and supplementary files (Rummagene). Names were converted to human gene symbols, whatever the organism studied; row order is not kept.

Column: animals-16-00522.nxml-Table_2-Gene
Genes (28): ALDH1A1, AMY2A, ARHGEF28, ATM, BRCA1, CYP1A1, CYP2C18, DCLK2, DHFR, FGFR2, GFRA1, GFRA2, GOLPH3, GTSF1, HELLS, HYCC1, ILDR1, LIFR, NCAM1, NEGR1, NRXN1, PLAC8, PSMC5, SH3YL1, SIGMAR1, TDRD15, TSPAN13, VCP
